Source: Rummagene, which extracts columns of genes from supplementary tables. Genes are given as human symbols even where the study used another organism, and not in the table's order.

Genes (8): STAT1, LSM1, DDX6, USP14, IFIH1, EIF2AK2, RIGI, MAVS
Column: v1.xml-Table_1-Gene_edited

Paper: PMC5551412
